Paper: PMC10921756
Source: Rummagene, which extracts columns of genes from supplementary tables. Genes are given as human symbols even where the study used another organism, and not in the table's order.

Column: 40168_2023_1742_MOESM9_ESM.xlsx-day_-3_upregulated-gene_name
Genes (164): DNPH1, SMIM12, GNLY, NDUFA2, METTL27, CCDC157, NKD2, CDCA4, KISS1R, PSMG4, TIMM17B, NAA38, ID3, ECI1, HYI, NUDT14, EPHB6, MZT2B, UXT, BATF, NR2F6, PFDN6, ADIRF, HBB, TSPAN1, REEP1, PTPRCAP, NUDT16, TMIGD2, MYL6B, CALY, NANOS3, ELOB, PACSIN3, MMP28, MRPL57, UQCRQ, SIVA1, PPP1R1B, FBXL8, SURF1, TRAPPC5, CCR10, OVCA2, FAHD2A, PTPMT1, BEX5, NT5C, SPC24, CACNA1S, SPON2, GOLT1A, SPDEF, NUPR2, NDUFB4, MIOX, ARMH1, FBXL15, H2AC19, SCN2A, NHLRC1, NXNL2, NDN, MFAP2, KCNN4, PNPLA4, SMDT1, SAYSD1, XTBD1, ME3, GYPC, COMMD5, TRAPPC6A, H4C4, ZC3H10, UQCR11, PAM16, MRPL41, GNB1L, RABAC1, S100A13, DPM3, DUT, HES6, CTNNBIP1, LIMS2, UQCC3, RPL13A, C1orf53, CD163L1, SSX5, CD79B, DCTPP1, NDUFS6, LY6H, MOB2, RPS20, CRYBB1, TEN1, HAGHL, MICOS13, FAU, GP9, DNLZ, POMC, EMID1, CPAMD8, FIS1, PLEKHF1, PIGL, ZNF428, CLDN3, AMN, B3GNT8, NNAT, DMKN, EVA1B, NPDC1, CCS, RAPSN, DOK7, YBEY, YIF1B, LTB, FXYD7, BCL7C, SLC25A6, IFI27L2, SPATA2L, LMF1, NDUFA11, CISD3, TFF2, SIT1, CIDEA, ALS2CL, PNKD, MRPS26, GPIHBP1, DHRS13, RNASEH2C, UBL4A, ALAS2, CAMK1, KCNIP3, LSM7, SACK1F, RHOD, ATP5IF1, KLHDC8A, DDT, RPS19, ACTA2, HBM, H2AC7, BORCS8, NDUFS5, H2BC12, SERPINH1, NDUFA13, CIST1, SYNGR1, NRTN, C1QTNF12

Column: 40168_2023_1742_MOESM9_ESM.xlsx-day_-3_downregulated-gene_name
Genes (256): CD40LG, HEPH, IFIT3, ZNF891, RAB12, ADAMTS15, ST8SIA1, HNMT, COX20, SHROOM4, RSPO1, SLC22A4, UTS2, NMI, FAM32A, SAXO6, VPS29, TLR7, HS6ST3, KCNK17, ZNF19, NUDT7, GAPT, CACNA2D1, DPYD, ELAPOR2, FGL2, EHD2, MCEMP1, FUCA1, MT-ND1, SYCP2, FBXL5, CALM2, TNFSF13B, VNN2, ROR2, SLC46A2, B3GNT2, CUL4B, CCNL2, CCL8, LDLR, ADSS2, KMO, BSX, SPARC, VNN1, FCGR3A, PLIN2, STK38L, CD3G, CDKN2AIP, SNX10, KCNT1, TARS1, CEP68, ARPC3, HECTD2, STING1, ADAM20, KCNA6, MARK1, ATP6V1D, FOS, DYSF, DENND11, SLC11A2, SOD2, WLS, NECTIN4, SYCP1, CASP1, PSMA3, NGDN, SLC25A45, CPED1, GJB6, MNS1, TMEM156, FCGR2A, CD163, IFI44, TMEM59, CNTLN, CREB5, TGM7, PSMA2, TOPORS, CD1A, COQ5, TRMT5, RAB7B, RAB11A, LYPLA1, SELENOT, CLEC1A, HPRT1, ADGRA2, PLAT, HP, SLC4A5, CD53, ARSD, NOAZFP, KIAA0232, NUDT13, LYZ, CTSS, PPFIA2, CLEC10A, TSPAN13, LTBR, C2, S100A7, ANXA4, STOM, MCF2, ALDH1A1, CYP3A4, BMX, RIOK3, MST1R, ANKRD29, IFNGR2, ABCA6, IL6ST, FAM161A, BPI, RIDA, EFHC2, CD14, OLR1, MAPK10, TMEM50A, DPF1, BGLAP, MINDY3, CASP4, TIPE3, PLD2, PEX7, TMTC2, ZNF684, MGST1, ANXA1, AIF1L, XCL1, INSL6, RHOBTB3, SCML2, MILR1, CLIC2, SNCA, IL18BP, VTI1B, RSRP1, CD48, EMILIN1, CLEC12A, TMEM50B, ADGRA3, C1R, CD300A, CYTIP, PLSCR2, MYO1A, CAV2, TLR2, COMMD2, PLA2G7, H1-2, GREB1, TCN1, LCA5, SAMD14, SIGLEC1, NACA, SOAT1, SNX3, ACSM3, REC114, SLC35G2, MT-ND2, ITPRIPL1, FAM20C, BZW1, SNX7, CTSC, AADACL3, UBE2D3, INTU, ATP8B4, SERPINF1, ATP5PB, DACH1, EIF4A2, AVIL, PSTPIP2, C1RL, CCDC8, CSF2RA, ACKR4, GARIN1B, SLC5A6, NOD1, DNAL1, EGFR, GPR37L1, KLF6, RAB3D, SKP1, SLCO4A1, GCH1, ASRGL1, ZBP1, YPEL5, SLC25A37, DUOX2, IL22RA2, SRGN, HEYL, SLC35A5, ARMH4, DAAM2, SCARF1, CDHR1, IFI44L, CYRIB, CCDC9B, CABP7, CFB, DOCK6, PTPRN2, DDX3X, WDFY2, BNIPL, CHURC1, MAP3K15, TNFSF9, STX2, CFAP69, SPTBN5, GARIN1A, PLPPR5, TM7SF3, TBC1D21, CAV1, AK4, RBM39, PARP3, AIF1, PCGF2, RPL7, NUPR1, TBC1D15

Column: 40168_2023_1742_MOESM9_ESM.xlsx-day_30_upregulated-gene_name
Genes (37): WNT11, KCNK10, ESM1, ATP6V1C2, ABCA13, COL1A1, PCOLCE2, TMEM151B, TM6SF2, P2RY6, BAMBI, SERPINI1, EFCAB9, SNAP25, LMOD3, RNF183, AIPL1, HENMT1, COL3A1, GTSF1, DNAH8, COL1A2, MMP14, OTX1, CLEC1B, KLRF2, CDHR2, ARHGEF33, PTMA, GPRC5B, SYT17, HS6ST3, GADL1, FAM124A, CCDC8, MAGIX, HTATSF1

Column: 40168_2023_1742_MOESM9_ESM.xlsx-day_30_downregulated-gene_name
Genes (117): LHFPL5, ARHGEF17, YBX2, SYCP1, HGFAC, CCL20, MYH6, IL9, SDR42E2, KLRC1, GRPR, RFTN2, APOA4, TP53BP2, LCA5, SLC25A45, AVIL, CHN1, CTDSPL, MAPK10, ITIH1, KASH5, SEM1, SCN11A, INSRR, GRIP2, NEXMIF, METTL21C, ATP6V0C, RAB34, PALD1, PARD3, TDRD10, SPACA6, ARSH, TLCD3B, TMEM158, CACNA1H, MORN1, ZFP57, CASKIN1, PDE1C, H4C3, EFEMP2, TAFA4, GNRH1, SHBG, PLCB1, SLC9A3, SIM2, COL9A2, SLIT1, SAXO2, HBB, SLC10A1, TINAGL1, SHOX2, ABCC6, SCRT2, ARL13A, SLC45A3, CBARP, CELSR3, COMMD6, GLIS2, CTCFL, HS3ST3A1, FSTL4, ISLR, MEGF9, ANGPT1, APLP1, HESX1, MYT1L, ORM1, REPS2, GPR21, TGM7, PPFIA2, NRGN, CCL22, WNT4, CFAP54, EPHA10, SHE, KCNA6, SACK1F, ZFPM2, ADAMTS18, STK32C, GYPB, ALAS2, MGARP, SULT2B1, CDHR4, ATCAY, NEXN, TENT5B, SYN3, MT3, NDUFA12, RNASE10, KRT19, F2RL3, BMPR1B, SCN2A, ZP2, TIFAB, CYP2W1, HBE1, SAXO4, SLC6A2, FGD6, TMEM205, MTSS2, KLHL30, LGI4

Column: 40168_2023_1742_MOESM9_ESM.xlsx-day_60_upregulated-gene_name
Genes (33): PTMA, GPR161, QPRT, TCF15, YJEFN3, CHAC1, H1-4, PAX2, SCGB1A1, S100A16, PRSS12, FRG1, P2RY14, STKLD1, SGPP2, RSPH1, H2AC18, OLIG2, LRG1, MFSD2A, GFRA3, PLPP4, PCSK1N, PAQR7, LAMA1, NCS1, LBP, KLRF2, CCDC68, PDGFC, FAM124A, COL20A1, RASL10A

Column: 40168_2023_1742_MOESM9_ESM.xlsx-day_60_downregulated-gene_name
Genes (53): SYCP2L, RADIL, PPP2R2C, ESPN, RNF224, AZIN2, KLRC1, FAT4, HNF4A, FGF1, MLXIPL, FAM209A, CXCL13, MFAP5, H2BC12, ACOT11, STRA8, CFAP74, GRIN3B, CD93, ADGRA3, ARC, ZNF157, CACNA1H, COL3A1, ZFP57, METRN, TMEM205, GZMB, KLHL33, LIPJ, AKAIN1, TMEM269, LY6D, REC114, SLC38A4, PTCH2, CES2, CST6, CDK18, MMP15, CCL14, SAXO2, FOXO6, ARSL, NTN4, TNFSF15, CAMP, TMEM170B, PRUNE2, CDC42EP1, MT1E, COL1A1
